Paper: PMC8935994
Gene lists read by software from the paper's tables and supplementary files (Rummagene). Names were converted to human gene symbols, whatever the organism studied; row order is not kept.

Column: peerj-10-13047-s007.xlsx-Ctrl_vs_D_T4h-Unnamed_2
Caption: Prediction of miRNA target genes in the P. multocida strain serotype D- stimulated group  Click here for additional data file
Genes (18): DENND10, FBXO41, GCG, HPN, KCNIP2, KCTD7, MBNL3, NOXA1, PHKG1, RHOF, SCAMP1, SLC25A53, TMEM52, TXNIP, UBXN2A, XKR8, ZNF518A, ZNF641

Column: peerj-10-13047-s006.xlsx-Ctrl_vs_A_T4h-Unnamed_2
Caption: KEGG (p-value < 0.05) enrichment results and the targeted relationship between miRNA and mRNA (**Table S6**)  Prediction of miRNA target genes in the P. multocida strain serotype A- stimulated group  Click here for additional data file
Genes (92): ADAP2, ADCY7, ADM, AMIGO1, ANKRD37, APLN, ARRDC2, B3GNT9, BEST1, BNIP3, BRSK2, CACNA1I, CACNB2, CDA, CDC42SE1, CPEB2, DAG1, DCUN1D3, DEGS2, DLG4, DNAAF3, DOC2A, EFNB2, EGLN3, FOXC2, FOXO6, GJB3, GLI3, GLTP, GNB3, GPATCH2L, GPR85, GPRC5B, HES7, HOXC11, HS3ST5, IQCK, ITPKA, KANK2, KCNJ9, KCTD11, KCTD15, KCTD6, KIF5A, LGALSL, LIMK1, LRRC4, MEIOC, MXI1, NHERF2, NKPD1, ODAD1, PLAG1, PLCE1, PLCL2, PLEKHH2, PPP1R3C, PRR5L, PRRT2, PTGS2, PTK6, RAB30, RAB39A, RFX3, RGL3, RGMA, RHBDL1, SALL2, SEMA6B, SLC38A4, SPAG8, SPTB, SRL, SRSF6, STC1, STC2, TARDBP, THAP8, TMEM37, TNFRSF18, TPPP, TRIM45, VAV3, VLDLR, VPS37D, WNK4, WNT9A, YPEL2, YPEL4, ZNF395, ZNF438, ZNF775

Column: peerj-10-13047-s005.xlsx-Sheet1-Unnamed_1
Caption: confirmed the correlation between the high-throughput sequencing data and the qRT-PCR results (Fig. 9, **Table S5**)  Analysis of qRT-PCR data  Click here for additional data file
Genes (9): CARD14, DUSP4, GAPDH, IL12RB2, IL1A, IL6R, IRF7, SPP1, TNFSF18

Column: peerj-10-13047-s001.xlsx-Ctrl_vs_A_T4h-Unnamed_1
Caption: were identified in the P. multocida serotype A- and D-stimulated groups, respectively (Fig. 4A, **Tables S1**)  Total differentially expressed genes in the P. multocida strain serotype A- stimulated group  Click here for additional data file
Genes (139): ADAP2, ADCY7, ADM, AMIGO1, ANKRD37, APLN, ARRDC2, B3GNT9, BANP, BEST1, BNIP3, BRSK2, CACNA1I, CACNB2, CAPS, CARD19, CD70, CDA, CDC42SE1, CIMIP2B, CPEB2, CTSW, DAG1, DCUN1D3, DDIT4, DEGS2, DFFB, DLG4, DNAAF3, DOC2A, EFNA4, EFNB2, EGLN3, ETV2, F8, FBXO17, FGF5, FHOD1, FOXC2, FOXO6, FZD2, GAPDHS, GJB3, GLI3, GLTP, GNB3, GPATCH2L, GPR21, GPR85, GPRC5B, HES7, HOXC11, HS3ST5, IQCK, IRF7, IRX3, ITPKA, JAKMIP3, JPH3, KANK2, KCNJ9, KCTD11, KCTD15, KCTD6, KIF5A, KLF4, KLHDC8B, LGALSL, LIMK1, LIPE, LRRC4, MAPRE2, MEIOC, MXI1, NDRG1, NHERF2, NKPD1, NPFF, NTF4, ODAD1, PITX3, PLAG1, PLCE1, PLCL2, PLEKHH2, PPP1R3C, PRR5L, PRRT2, PRSS33, PSCA, PTGS2, PTHLH, PTK6, RAB30, RAB39A, RFX3, RGL3, RGMA, RHBDL1, RORC, RSRP1, SALL2, SAMD10, SEMA6B, SLC38A4, SLC8A2, SPAG8, SPTB, SRL, SRSF6, STC1, STC2, TARDBP, THAP8, THPO, TMEM102, TMEM37, TNFAIP6, TNFRSF18, TPPP, TRIM45, TRIOBP, TSGA10, TTC31, TUBA8, TXNDC2, VAV3, VLDLR, VPS37D, WDR72, WNK4, WNT5B, WNT9A, YPEL2, YPEL4, ZBTB32, ZNF395, ZNF438, ZNF775

Column: peerj-10-13047-s013.xlsx-Sheet1-Unnamed_5
Caption: (p-value < 0.05) enrichment results and the targeted relationship between miRNA and mRNA (Table S6–**S13**)  KEGG enrichment analysis of common differentially expressed genes in the P. multocida strain serotype A- and D-stimulated groups  Click here for additional data file
Genes (11): DDIT4, F8, KLF4, LIPE, MAPRE2, RORC, SLC8A2, TNFAIP6, TSGA10, TUBA8, ZBTB32
